Paper: PMC12491655
Source: Rummagene, which extracts columns of genes from supplementary tables. Genes are given as human symbols even where the study used another organism, and not in the table's order.

Column: JEV2-14-e70168-s001.xlsx-Table_S4-Unnamed_16
Genes (147): ZNF705D, KLHDC7B, RPA4, FAM151A, NKAPL, MAGEB1, GSX1, STAP1, PROK1, HLA-DRB1, NEUROG1, TRIM31, MYF5, C16orf82, RRAD, C14orf180, MOG, MYOD1, CYP2W1, ADGRE1, OR4D2, OPN1MW3, ERRFI1, CALML3, PARVG, REG1A, FRMD7, MDFI, EPYC, LRRC52, RNF151, OR51T1, IRX4, CYBA, LRRC46, PPP4R3C, PPP1R27, IRGC, GLT6D1, CXCL1, IL17REL, PCDHA2, PTPN20, SCRT1, KHDRBS2, SAMD11, SLC6A18, GLIS2, OR2F2, LUZP4, IFNA7, TRARG1, FOXI3, GPR15, PERCC1, AMIGO3, CXorf49B, CCDC120, GARIN4, GATA1, TMPRSS11D, SPANXN5, ZFHX3, HOXC12, PDIA2, VAMP3, NR5A1, GSG1L, SULT1E1, OPN4, MAGEB6, PTF1A, PLCH2, MBD3L2B, MAGEB2, CIMIP2B, MAGEB4, HMHB1, FOXC2, PCDH8, ZBTB22, OR52B4, CCL21, ZNF729, TNFRSF6B, HCRTR1, GPRIN2, REPS2, TLE7, OR10H4, HAND1, GLTPD2, CDA, KRT16, CXCL3, ASCL2, MST1R, CES5A, IP6K3, P2RX1, SNTB2, ZSCAN10, CTSW, KRT33A, PWP2, RGS18, GNL1, PHOX2A, RHOXF2B, IFNW1, TLR7, OR10G4, CYYR1, ACTL10, TEX101, TECTB, OR4X2, TAMALIN, ECEL1, LINGO4, FAM50A, PROX2, CIMIP4, IFNA4, KLK8, MS4A18, LYPD2, GDF5, INA, GNG13, FAM170A, SPDYE8, FOXB2, SPDYE11, SCGB1D1, GOLGA6C, CIMAP1D, RBP3, FAM90A10, PHETA2, OR5K4, IL21, AMTN, DSPP, H3Y2, FTMT, SLC25A47

Column: JEV2-14-e70168-s001.xlsx-Table_S4-Unnamed_20
Genes (150): LHFPL1, MYF6, TNNT3, OSCAR, LBHD2, S100A12, TMEM238L, SPMAP2, TEX54, TMEM125, USP43, LILRB3, SLC25A31, KCNK17, CATSPERG, OTOF, UCMA, CT47B1, GAL3ST2, TCP11X2, DES, MNDA, NANOS2, OR4B1, LY86, RHOV, FAM90A23, TMC8, CELA1, GNGT2, ORM1, ACMSD, SPANXD, ADAP1, SPI1, SSTR5, TRIM43B, PRAMEF13, FXYD1, CD5L, SIX6, SHISAL1, LCNL1, CRTAC1, EFCAB9, SPRR2D, FAM90A26, PLA2G3, LILRA1, TLCD2, CD3D, PRSS2, AQP12B, THRSP, RETN, TRPC5OS, GGTLC3, ZDHHC19, SOAT2, PACSIN1, FCER2, TMPRSS3, PLA2G2A, DKKL1, GABRA3, ITLN2, GCGR, SBK3, UGT1A3, TRPM5, KRT76, TRH, SLC38A5, PRRT4, ZNF560, UGT1A9, NRXN2, KRTAP19-1, FOXI1, AQP6, C11orf42, TEX13A, SYNDIG1L, F2, NEUROG3, HPD, HCAR2, RIPPLY1, NAT8, GARIN6, LRTM2, MSLN, ZP4, FEZF1, TM4SF5, APOBEC1, OR2W3, CYP26B1, TAFA3, TINAG, FAM217A, EPHA10, LGALS7B, OR1L4, SLC39A2, PRR33, CD5, BTNL2, CATSPER4, LCK, FERD3L, ARR3, CABP2, CLPTM1L, CDX1, SLC4A9, IL25, XAGE3, VCX, PPP1R14D, C11orf16, SOX18, INSL5, NLRP8, RNF17, NPY, TSGA10IP, NPY5R, STXBP2, PRODH2, DNMT3L, OR51G1, FOXS1, TSPYL6, LRRC3C, SPANXA1, C6orf58, SIRPD, CIB4, PRIMA1, MAGEA2, SCARA5, OR10A5, FEV, NT5C1B, GPR152, SLC38A8, CIB3, UGT1A6, EMILIN1

Column: JEV2-14-e70168-s001.xlsx-Table_S4-Unnamed_24
Genes (149): OR6Y1, TMEM178A, PLEKHS1, NDST4, ZNF480, ITGA11, DNAH14, NR1H4, TMC1, AGBL4, CYB5R4, OR14A16, SNCA, ROBO2, TRPC4, ZNF773, MRAP, MYOCOS, CCDC39, STAT4, ACTN2, OR2A5, BNIP5, ATP13A4, LGALS14, NFATC2, SPATA17, FOXL1, OR8D1, KCNC4, ERMN, TMT1A, CFHR4, ARHGAP15, MUC19, ZC3H12B, CATSPER2, CDC27, UACA, TPD52L1, SOX14, LGALS16, SSUH2, NDNF, ADGRL4, CYP4F12, MEGF10, NHSL2, ANXA13, MOGAT1, SCN2A, RSPH10B2, HECW2, FDX1, HEPACAM2, OR4N5, NAP1L2, MAOB, PNLIP, SAMD15, CHRND, LCN1, CA13, PPDPFL, KCNV2, OR52E4, WARS2, POF1B, OR5A2, TSBP1, DNAH6, FAM133A, MGAT4C, KCNA7, MMS19, MUC15, TPK1, RSPH4A, ADGRV1, CCSER1, EVI2A, TSPAN19, EXD1, OR10H5, PAX6, FAM181B, GRM6, ENPP2, MICU3, WNT8A, RAD9B, HYAL4, GALNT13, THRB, ABCA8, KCNJ5, OTP, GPR22, ADAMTS16, NRG4, ATP8A1, OR1D2, GCNT3, SPEF2, GRIN2B, ZNF521, OR2AG1, GJD2, GNG4, CAV2, ASPA, COBLL1, C9, LHFPL5, SAG, HPGDS, GYPA, SPMIP7, HJV, C7orf25, RORC, FAM81A, OR2T29, IFNK, TUSC3, MCOLN2, TBX4, KLHL6, PIWIL2, CDKL3, PLAAT5, ELAPOR2, OR13G1, CTAGE6, MAP3K15, MAP3K19, IQCM, ZEB2, ECT2L, TDRD6, GARNL3, PSG1, TMEM176B, FDCSP, BCL2A1, SCN1A, MROH9, ONECUT3, SEMA3E

Column: JEV2-14-e70168-s001.xlsx-Table_S4-Unnamed_28
Genes (49): DSCAM, RSPH10B, IZUMO3, LINGO2, NEUROD4, HOXA4, IGDCC3, OR56A3, PLAC8, GFRA1, PAK5, GPR83, MYOZ3, OR10Z1, GCSAML, RGS2, CKMT1B, NIPAL4, ADAMTS4, RCVRN, TNFRSF9, CFAP157, IRF4, UPP2, SPMIP8, ALX4, ADGRE2, TTLL10, C4BPA, NPL, LRRC74B, EPCAM, RAB11FIP1, ITGAL, KHDC1, TACR1, RGR, HOPX, HSH2D, ZNF536, ST8SIA6, PTH1R, APOF, CLCA4, RNASE1, PAQR5, RPH3A, CRISP3, C10orf67
